Paper: PMC5940770 (part 12 of 49)
Gene lists read by software from the paper's tables and supplementary files (Rummagene). Names were converted to human gene symbols, whatever the organism studied; row order is not kept.

Column: 41598_2018_25357_MOESM4_ESM.xlsx-Pathway_database-Unnamed_31
Caption: we queried the induced DE genes in the MSigDB database32. Nine of the top 1**5**  Supplementary table 5
Genes (989): LCK TAF7 RB1 ST6GAL1 BBC3 EDA2R ERRFI1 RPS6KA3 B4GALT7 ALS2 CADM1 LPL RASA1 BCL6 UBE2K GBP7 SLC25A1 RIT2 HIPK3 NECAP1 GCLC CREB1 ZNF141 OCLN TGFB3 CKAP5 SLC25A4 KRT1 SMC3 ATP8B4 NEB ICAM3 ANG SMURF1 SLC2A2 CCR1 RPA3 STAT5A PIK3CA HLA-E CD4 IFNA7 BCKDK ISCU KCNK6 COQ2 CA8 CACNB2 CDC23 NELFE NCOA2 RYR3 MAMLD1 CAMK2D RAE1 RPS6KA2 PDLIM1 OR10A7 STUB1 ACE H2BC13 THBS2 CENPF PHB2 NANOG FGFR4 HDAC2 CTNNA2 LEF1 NGFR IL22RA2 KCNJ8 AGT SLC25A13 MED4 DHFR SDS ERN1 GABRG2 POLE2 ATP6V0C IL2RB MC3R MMP15 RAB3GAP2 KDR SOST MSRA ATP1A3 TLR2 OPN1SW GABRA4 KLF7 MAPK12 SLC5A1 MAP1S ADGRB1 MAML3 IFNB1 CC2D1A IL12A IL12B BAX ANGPTL3 PRKCB PSAP PRKCG PRKACG CEP290 ATP1A1 ATP2A1 CYP2W1 FANCL PLCE1 PAFAH1B1 LEPR FLOT2 ATF4 RFC5 CLIC1 GLP1R ARF6 IL10 NME1 CAPZB ATP5MC2 NUP88 P4HB EPB41 LIG4 BNIP1 MRPS18A ELF4 POLR2I RPS6KA5 CDC25A CAPZA1 TFDP1 CDKN2B TPPP BDKRB2 PBX1 LMNB1 ADGRB3 FOXC1 GFAP KHSRP MAPK10 SNRNP200 SRSF7 CAMK1 ZWILCH COL9A1 POFUT1 CSK ATP6V0E2 IGF2R PIK3CB SHOX2 ARG2 PKIA HSP90AA1 GRB2 OAS2 EXOSC3 DAXX TAP1 DGKB GAB1 HSPD1 PIK3R5 ADORA2A COL4A1 TUSC3 ARHGEF2 CYP27A1 ARHGEF10L KIR2DL4 SERPINF1 POLR2C PMS1 ZNF675 STAT5B OXER1 PRKCA MAP4K2 KCNF1 TNF NOP58 CDC6 CALCA DGKE FGF21 SHC1 TNK1 DLL3 CFL1 HSD17B4 CLDN23 H2BC12 NRAS RNASEH2B TPR SPINK5 EFEMP2 SCG2 ANXA2 BOLL BNIP3L ARFIP2 CCNA2 RAB14 SDC3 MYH9 NR5A1 PPIC GPX5 CDK5R1 PRKAG1 LAMP3 PSMA8 GTF2E2 PSMD1 APP ITGA10 FEZ2 ATP2C1 MAP2K6 CHST6 ARHGDIA STC1 ARHGAP27 NCF4 CCL21 KIT TNP1 MCM3 PSMA6 CLDN20 KCNH5 EIF3I PLCB1 MAPK11 H4C3 DEGS1 CAMK2N1 SLC44A2 OSGIN1 CDCA5 PSMC1 SLC38A3 TNFAIP6 SGPP2 DIRAS3 HSPB7 CDKN2A CWC22 CCDC88A UGT1A10 MASP1 LIG1 ALG8 PLA2G7 CCND3 SUCLA2 HMGB1 APH1A NLRP12 VAV1 GRM1 TNFSF12 XAB2 CKLF VCP EXT2 OPHN1 IL18 DAZL PML BID H2BC15 CKS2 SRRM1 APOA2 HNRNPL CLDN14 CARD9 EGF HNF4A SLC22A7 CDC27 ZIC1 BCOR SLCO4A1 GNG7 ACOT1 PIGU LGALS1 TERF2IP SH2D3A CASP9 RPL18A HAO2 ARHGEF5 CYP2C19 AMFR CHRND SMARCA5 POLR2D COG7 BRCA1 MALT1 RPL27 HDAC10 CDT1 MAGED1 GFRA1 SLC25A22 LMAN1 DVL1 TSC1 G3BP1 CDKN1C SERP1 SYN2 GATM ALDH1L1 DDIT3 APEX1 PGLYRP3 ELANE IL7R GNS CTDP1 B3GNT8 ST3GAL6 DERL2 GLA DPM2 KCNK1 PRKAR1B COL1A2 PCK2 ABCC6 FN1 EHF RHO EIF4A2 PAX2 TBP COX7C URI1 SPN NDUFA13 ACLY MAP4K1 PTPN6 GRM7 GSK3B CXXC4 PPP3CB PURB ATP4A COL4A3 BMPR1A BMX PIK3R4 GLUL CHRNA7 ARL4D SLC7A8 AREG RPL10A KAT6A DRAP1 HLA-DOA CACNG3 GJB5 CCS ATP6V1F CHN2 BCL3 HTR5A RBM14 TRIM27 BBOX1 PIGY NDUFAB1 POLR2F PDIA3 ACTN3 AK5 SH3BGRL YWHAB KPNA3 PTK2 ASGR1 HERPUD1 GSPT1 CALD1 AGTR2 GJA1 RHOA NF2 C5AR1 TMEM187 MYC PSMC3 ITGA2B CYB5A CIRSR MAP4K5 TRIM25 H4C8 GALNT17 CALB1 NTRK2 ALAS2 NFKBIA SDHD KIF5C ADRA1A BAK1 EIF3G ALOX12 CARD14 SHMT2 MAP2K2 ATP5IF1 KCNMB2 CACNB3 RRAGA AIPL1 ATOH1 TRPC5 PSG4 UCHL1 PHLPP1 NUP58 CLDN11 CHIT1 TRPM2 ME1 CASK ASH2L SLC25A11 VASP GNB1 PHAX DPM1 CHRM4 CORT ACSL3 ATG12 IKBKB HSPA8 WBP2NL HABP2 CASP1 IPO5 CCNG2 PIK3C2A XRCC6 GHRL CD9 POT1 EIF4A3 PFDN6 TLR6 HSBP1 EXOSC2 FUT8 GK2 EPHA6 IFNA8 TESC KIF5A CHST14 NBN SNX6 HELLS KCNE1 LGALS9 FSHR PDSS1 B3GNT2 SFN FCGR2B NPM2 HCN4 CHST1 HDAC8 TOP2A RANBP2 RYR2 PLA2G3 ATP6V0A2 PPP2R3B UPF2 KCNJ12 CYCS CACNA1H SLC6A8 VAMP2 CLTC RAPGEF6 CCKBR GBA1 PF4 IL4I1 LILRB3 KCNG2 PPP1CC SCTR UBE2N VWF CTSG EIF2S1 CXCL11 HIBCH MASP2 ESPL1 PSMC6 HS3ST3B1 IL2RA GATA5 ATP8B3 ADRB2 CDK1 CFTR CLCN4 PTPRC API5 GBF1 MXI1 MCM2 TGFB2 TLR4 CLTCL1 PSMB1 FOXO3 BYSL TGFB1 FGF17 E2F6 MED14 H3C4 COX6C H2BC9 SYCP1 PEX16 MAP3K7 B4GALT1 AQP2 INCENP VAPA SETD1A ENO1 PRKCD MAPK9 IL2 ASNS DAPK1 SLC43A2 CIDEA NFKB1 PANK3 GIP CDKN1A ABCG8 RAPGEF2 CCL3 OXCT1 HDAC5 PIK3CD PCCB GALNTL6 NDUFA1 DEFB127 HLA-G NOD2 NLRP3 PTGDS BMPR1B C2 TAS2R13 IL31RA RPL29 CERK TP53 TREM1 RORA AKR1C2 DCTN2 TOPORS ATP1A2 IGF1 PSMB5 CASR DHRS9 SLC24A4 CXCL12 JAZF1 SYCE2 CLDN7 IL1RN SRD5A2 NCSTN PAIP2 HSD17B12 ATG4A ATXN1 PRG3 GABBR1 NRP1 GP9 PCSK2 NAGA GC EHHADH HCFC1 ELOA MSH6 NDUFS8 GUCY1B1 MAPT ENDOD1 SOCS5 CEBPG PRIM2 EGFR SENP2 MYO6 GPX4 SRSF6 POLR2L PDHX FMR1 DGUOK TIMELESS MYOD1 BARD1 TRIM23 COL7A1 RPL19 DRD2 CDK7 USP13 PIGO TMED2 DIS3 FGF8 CCL25 CHST11 ARHGAP6 PLD2 GNAQ MTOR SRC TUBGCP2 MYO16 HCRTR2 AOX1 B3GNT9 PPARA H2BC1 PEG10 CBFB DNASE1L2 AP2M1 GTF2H1 CAMK4 PTEN RBX1 ADCY9 EIF3H ASB11 ANXA1 FGF19 AVPR1A POLE4 MACROH2A1 IFNA13 ETF1 GART PIK3R2 TNK2 ABCG4 HRAS CXCL8 MAN2A1 CDC42 CDC20 EIF4EBP1 CHMP1A PEX13 CPT1B SCNN1B TTN CASP7 GNA11 FOXD3 REG3A SPTAN1 EXT1 MDFIC CASP6 NME7 CLGN PPP2CA MAPRE1 CD14 ITGA2 CCL8 MCM4 PNPLA8 CCL27 NUCLEOLIN CRK CCL22 RAP2B AZU1 FAR1 GDF7 PRMT8 PTCH1 FCGR3A SLC25A12 OAS3 RAF1 MAT2B NUP205 ALDH3A1 LMX1B CYP4A22 CCL15 GPAT2 RSAD2 NOL3 APOA5 SF3B5 CXCR2 SYNJ1 CCL2 MAP3K5 ARFIP1 PIK3CG RAD9A UGT2B11 CLDN18 MED18 AIMP1 FMO3 PRKCQ ARFGEF1 BIN1 CRIP2 CDKN2AIP GCLM PPARGC1A SLC6A4 CGA SLC12A4 PGC MAPK1 PSMB4 CLDN4 KCND3 CCR5 CCNO ATF6 ITGB3 RNMT PSMC2 BUD31 CACNB4 ADAM17 FBP2 FGFR3 ERP44 CLIC4 KCNJ11 CSF1 IL33 EFNB3 SPG21 OR10K1 NAGK IFNAR2 PPY DEFB129 CLOCK COL4A5 ITGA5 DCTN3 CD3E C5 IVL LMNB2 PFAS EXOSC6 AGFG1 CXCL1 ARPP19 ATP6V1C1 DHPS CUL7 ORC2 SHROOM2 MAOB CRISP1 ADAM12 CENPO CCL14 CABP4 HLA-A PSMB2 LARGE1 FYN TRAF7 IFNGR1 CACNG8 NME4 PRKAR1A IKBKG APOL1 CLCN3 GSTO1 NRXN1 NOS2 MCAT CLN3 MAN2B1 RPL31 ITPR3 CALR MLH3 TRAF2 DHCR24 VDAC1 TPM1 TH EIF5A BMP3 SMAD6 GNB4 ERCC4 CACNA1B GNB5 CYTH2 KCNAB1 PSMA5 CHRNB4 SKP1 MAML1 SRCIN1 GNG12 PSMC5 FANCA EIF4H TPST2 COPB2 VAPB DYNLL1 CCL13 ANXA4 PPM1B RTN4 SLC9A7 HADHB MAPK8 SI ATP4B NXT1 SMURF2 DYNC1I2 CST3 ESRRG RAD17 SNAPC5 GFI1B GDF9 ROBO2 RPS19 NUP62 PSMB10 GPC4 PGS1 PIK3R1 COL4A4 ITGB2 CBLC JMY PSMD11 GMDS PRDX6 CYP1B1 CBL KMO AUH SOS1 BRSK2 ECT2 PPP6C CLK1 TRIT1 PIGC TTK TRIB3 PPT1 LDLRAP1 FGD6 CIT HSD3B1 CACNG4 H4C4 INPPL1 ALX1 DNM1L CDC37 KCNA5 CRX MCOLN1 EXOSC8 PAICS G6PC1 DUSP2 CDC42EP2 HNRNPH2 SMO IL4 MRPL32 PMM1 GLI1 PLCB2 KRAS FGFR2 FRS2 LSM3 HEXA KAT2A UBB CFI ERCC1 UGT1A9 H4C16 EDEM1 TFPI EP300 UPF1 ANAPC5 CCT6B OGG1 BIRC6 IFNE LTF CANX SDCBP HTR3B SUPT5H MTX1 KCNB2 EGR2 DPM3 ZMYM2 ROCK2 SFTPD BTG3 FBXL2 PRKACB C3 POLA1 RAD54L DCTN1 FDFT1 GNG10 MARK4 HINT1 BIRC5 NUP107 DMGDH PSMC4 EIF2AK3 CYP3A7 DEFB119 MAPKAP1 ERO1A MAP2K1 HSPA1A

Column: 41598_2018_25357_MOESM4_ESM.xlsx-Pathway_database-Unnamed_32
Caption: we queried the induced DE genes in the MSigDB database32. Nine of the top 1**5**  Supplementary table 5
Genes (971): CDH13 NTRK3 BCAN C3AR1 CNTF ATP8B4 COX8A GRN CEP43 CDC7 CDK7 FBXW7 CDC25A UHMK1 KIFAP3 BTG4 PSMC4 AIFM2 SYN3 NOS3 SMC4 CLDN8 PRKCQ ERP44 EIF1 ATP4B ALDH3A2 ABCG5 RPA1 PMM2 GOSR1 CENPP NAA15 KCNMB3 IFNA8 MATR3 CD74 HIP1 SRC SLC6A2 PRKAR2A TRADD PSMC6 CALM3 GAB1 UBE2L6 NUP210 SLC24A5 BLZF1 TPD52L1 GPD1 RELA MAPK8 BCL2 ITGB1BP1 CLDN19 HSPA4L CHRNE CD40 APOA1 SUV39H1 PPARD RPL19 PI4K2A CCNK VAV3 APOE PIGF DLX5 TBXA2R PDSS2 CCR6 PLCD1 DPM2 CDKN1B LMO7 MYOZ1 RPL3L GNG10 HAUS2 KCNC1 CAPZA2 HDAC11 NOD1 CPT1C PLA2G4A PCSK7 HOXB13 CYTH1 BACE2 SMPD3 KCNJ15 COL2A1 KIR2DS3 SURF1 ARHGAP10 PDK1 NT5C METTL2B NUP88 KCNE1 CIDEB SMG1 CCR2 ATP9A MAP2K7 CDC42 BSCL2 SLC40A1 ITGB1 FOXO4 FLOT2 VDAC2 PSMC3 NMBR CUL1 GNAI2 EIF4E TIPIN MBL2 CBLB RPS6KA4 DHDH NCBP2 APH1A ICOSLG FMO4 MAPK1 GNG11 RAD51 IL7 H2BC9 ZW10 CDKN2A BBC3 GOT1 AIP CHRNA1 EIF2AK4 NCALD HDAC7 COMP RGMB HSD3B2 OXCT2 KCNMB1 EDEM2 CXCL13 DCTN4 NRXN3 POMGNT1 TRPM2 ABCC8 RUNX1 ST8SIA2 PSMC2 CLDN15 RHOB CYSLTR1 POLR2G MCM5 CHST12 KAT5 MDM4 MASP2 HPCA STEAP2 MED16 CTSH BNIP2 UBE2C DGKG BCAR1 CLIC5 DEFB130A PSMC5 ING4 H2BC3 SUCLG1 DYRK1A PRKACG PKIG SDC4 MAPT TRIO APLP1 SNAPC5 HADHB ATP7A OBSCN CACNB3 ARHGEF1 CADM1 NSD1 BARD1 PLCE1 CD27 FGFR1 PXN CRX DGKD SSB CDC6 CCK BCL10 PRLH ATP2A2 ERCC2 NONO NDST1 NDUFA13 TUBGCP5 ATP6V1A ORC3 RND1 ASB12 SNTB1 CLTCL1 ARAP1 DIABLO CUL5 COG8 CLIC4 CLDN22 COL4A2 DVL2 TPM2 SARS2 BTG1 SOS1 EIF2B1 TP53 LGALS9 PLG CTNNA3 H3C6 ITGAL GNG8 DGAT1 CABP5 CACNG2 ARHGEF17 CSF1R HBEGF XPNPEP1 PRKAR1A ACSL4 ARSB CSNK2A2 RPL32 ICAM1 HMGCR CALM1 SERGEF PPARGC1A PTPN7 CCL15 VAV1 GPX6 RHEB PIGV PSMB3 IFNL1 PSG5 CSRP1 DYNLL1 CD81 JMY GCLM TGFBR1 MYL12B HRAS THBS4 KAT6B DAAM1 CLOCK SLC6A9 NHERF4 FABP1 FAR2 PSMB2 LCLAT1 HPGD GRB2 SRR CCL28 RIPK1 PIK3R2 PLA2G4B G6PC1 GPC5 SRD5A3 CEP57 CHRNB2 RAD23A SLC12A7 HSF4 FGF18 POLR2J MT-CO1 MAPKAPK2 SLC25A14 PRKAA1 CCL26 KHDRBS1 NUP205 PTK2B ARHGAP8 MMRN1 MGLL CCNE1 CCL27 HTR4 SGCE LTK PURA NOP58 NELFCD WFDC12 H2BC13 UGT2A1 EPHA7 UPF1 APP IL21 USP14 NIT2 CASP2 PEX16 CNBP CHST7 CDK10 VIP IKBKB SNRNP25 SLC25A15 CAMKK1 U2AF1 IPPK RARS1 KCNQ1 GNAS OPN4 IL15 TNIP1 NR0B1 CHST1 TNXB CST5 CD24 KPNA4 IRAK1 PRIM1 GDNF EIF3H POLR2A HLA-DOB NDUFB6 CLK2 KCNG2 DYNLL2 FDPS ANXA5 SLC25A12 AVPR1B RAB2A ARHGEF5 RERG STAT5B CPB2 CCDC88A GAB2 SPRED1 NR4A1 SNUPN SPINK5 SUCLA2 NOD2 HCFC2 GTF2F1 KNG1 CLDN3 CIITA LITAF FANCC ELL2 PSMB6 TYR NF1 ATP1A4 PRKN CYP2C8 PRKAG2 HDAC9 ADAM2 EIF5 FHL2 GH1 NME5 ACP2 CXCL1 PREX1 HMGCL CX3CL1 PLEKHA1 APH1B MTX2 GNA11 ASGR2 H4C4 TAOK3 CHST11 NRAS SLC22A8 ARL4D CD14 BCL6 MRPS18C NCOA3 BMPR1B CCND1 BAIAP2 IL36RN KRAS POLR3C ME2 CACNA1F UPF2 PAIP2B SETD1B BCKDHA MAML2 PSEN1 BIRC6 LHCGR AKT1 DDX54 CD2AP PNP KPNB1 MCM3AP POGLUT1 RAG1 MGST1 ADCYAP1R1 PLCB3 ATG12 AZU1 GCNT1 LRRC4C PIGS IFNAR1 CPLX1 DRD5 ATP6V0E1 IGF1R PSMA6 EGF CLCN3 FARP1 PTCH2 JMJD7-PLA2G4B FOXD3 HABP4 ZWINT ASAH2 TCEA1 POU4F1 DIO1 PNKP FCGR2C SLC38A3 DNASE1L3 GIPR BAX H2BC14 CXCL10 QTGAL TREM2 DBN1 CYP24A1 DCTN2 MAPK3 HOXB1 IFNGR2 ALDH4A1 AGXT ROCK1 STAT6 CCL3L3 S100A11 NF2 GNG13 TREH CRABP2 SLC5A5 NUP42 PRKCB MED7 CERS2 CXCL12 CCL2 DDX11 PSMD12 EXOSC7 RPS11 CDC42EP5 GSPT1 DPM3 MAN2A2 ELF1 DMPK LIPA GALR1 BCAT1 ATP6V0C CDK9 DEDD GSTO2 FANCM CCL14 ELANE ADRB3 COL4A5 ALOX15B ITGA3 CARD8 GOLT1B CALR RPL3 ME1 CYP27B1 NDUFA10 APOA2 KRT14 PSMD1 DDB2 RASA1 KCNA6 H4C5 ITGA11 PPP2CA CIDEA POLR2E HS3ST4 COPA GABRA6 RPL11 AKAP13 TLR3 IL1A NLK MTHFD2 ARL8A EXT1 RB1 EIF3J ATP5MC3 ADRA1B MT-CYB POLL GDA CENPF NOS2 BNIP3 KCNJ9 FXN IL9R CLDN5 DAPK2 PLCB2 SH3BP2 KCNAB2 C8A ATXN1 MAP2K1 PSMB5 CACNG4 CLDN12 EXOSC4 HMMR SH2D3C BCL3 BTK CLIC1 CASP8AP2 SMS IL6 CHRM5 UGT2B4 CAMKK2 DKC1 H4C9 ANAPC11 H2BC17 PSMB1 NECAP2 SUPT4H1 CAV2 GLA IL12B AKR1C3 BSN HSD17B7 GRM5 CXCR4 EIF4B SPTA1 E2F1 THY1 ACOT12 SLC7A9 LYN SLC6A5 HNRNPM MYC HSPA1B NAGLU SLC25A5 RPS6KB1 BCAS2 VAMP3 PTGES3 EIF4G1 IGHMBP2 FGF22 ECH1 BACH1 IMPA1 RBL1 IFNGR1 CEBPG CACNG5 TSC1 SLCO4C1 RAP1A ATP8B1 KAT2B CCKAR CBLC KLF10 ATG4B ICAM4 VDAC3 CDKN2C PEX14 PTPA ERBIN MAP3K6 AIPL1 TRAF6 NCK1 PTEN RANBP2 ENPP1 IFNK PLCB1 PPP1R15A SPHK1 OTX2 RASGRF1 PIK3CG NLRP12 GCG SRI MMP16 CCT8L2 B3GNT3 S100B ENDOG MED19 XPO7 OAS3 EGFR CAPN15 OR10AD1 PTS IGF2R TRIM23 PPP3CC MCM3 NR5A2 TUBGCP3 GNB5 TNF EIF3I SORBS1 TAF1L DEFB121 SCG2 PCSK6 STK36 CACNA1I STX2 CAMK2A BMPR1A EXOSC1 TUBG1 PON2 TST GATA6 BRAF CCNH ALDH6A1 RSF1 DIRAS3 DAZ2 CCR5 TRPV1 GBA2 NUP133 AGTR1 CLASP1 TGIF1 ERBB2 KIF5B AMIGO1 GLIS1 PRSS2 TAS2R14 PLPP1 SEH1L ZNF143 CBX5 KIN GLI2 COL9A2 RTN4RL1 PFKFB1 STUB1 KCNK10 ARL3 MAPK12 PRKCD NANP PPM1D PPP2CB MAP4K5 CCL23 TLR6 OCRL PYCARD PRKCE PSMD10 BBS4 CHAF1A FXR1 KITLG EXTL2 FGFR4 EP300 PSMA7 MACROH2A2 ACVR1 TAP2 POLA2 DDB1 CCL22 BRCA2 E4F1 B4GALT1 CALY NEK11 ZIC3 KLK8 SLC5A2 HEXB SCNN1B DUSP16 GPAA1 MC4R ARNT2 AQP3 PIK3CB YIPF1 CLIP1 MANBA HNRNPK GSPT2 TAF7L PAK1 CASQ1 POM121 ATF5 TLR1 ITGB3BP CRTC1 APTX RP1 CLN3 ERCC5 CA9 SRSF9 PIK3R3 RNASEH2C RPS6KA3 WNK4 FOXE1 APPBP2 ESR2 OR10K2 OSM CASP7 CCNB1 IL12A ATP4A EXOSC9 CUX1 C5 COQ3 ATF4 ICA1 GCSH BCAM THBD HFE CYP39A1 ITGA5 CALCA KYNU STC2 IFNA14 SNRNP200 DUSP3 HMGB2 FBXL6 ALX1 KCNS3 RRAS PEX2 NDUFV1 CHST15 MAPK9 KCNH6 HPS4 COL4A6 EREG ALK CDC23 VAPB KCNJ12 PGAP1 HERC5 UBB POLR2D LSM5 IFNA1 ATP6V0A4 SHC1 MASP1 NDOR1 IKBKG BMAL1 CDK1 SRSF1 IL4 CD207 KIF13B GNB2 GNAQ IL2RG MGAT2 ID1 ETFA ARFIP2 GFRA2 ANG HLA-F MFNG MAPK13 RPA4 COPE B4GALT7 CUL7 FGF9 GYG2 PRKCA GLI1 INSR NLRP3 EDA2R DMBT1 MYLK TIMELESS HTR6 WWP1 SFTPD MAPK8IP1 ADORA2B ATP1A2 BLOC1S4 UGT1A3 PIK3R1 SMPD1 CHRM1 ATF7 PRMT5 KCNE2 PGLYRP4 ELK1 AMFR FGF2 GTF2H2 CACNA1C NRP2 PIGZ CLU F2 SORL1 MAPK10 PANK4 SLC25A13 FOXO1 CIAO1 PMS2 CDC25C RABGAP1 SMURF2 SCNN1G YBX1 SQSTM1 MYO6 AVEN AP2S1 POLB MAP2K2 ANGPTL3 MDM2 CAMK2G ADAM17 ERN1 COLQ PSMB10 LIG4 NUP93 TTN SLA2 SMC1A EXOSC3 SLC3A1 ATP1A3 TLN1 GTF2H3 GABBR2 PBX3 APC IVL TAF1 CHRND SDHAF3 RNMT RXRA RAD9A PAH SLC7A1 MSTO1 PIK3CD FUT9 HDAC3 HMGN1 PIK3CA RILP SYNJ2 IL2RB CACNB4 TGFB1 PTCH1 CDKN2B PRKAR1B BNIP1 SERPING1

Column: 41598_2018_25357_MOESM4_ESM.xlsx-Pathway_database-Unnamed_33
Caption: we queried the induced DE genes in the MSigDB database32. Nine of the top 1**5**  Supplementary table 5
Genes (958): IL7 CD28 EPGN PRKCA RIPK2 CCM2 CECR2 STAB1 NCK2 CLK3 PPT1 BMPR1B TRAF2 LAMP2 LRP2 EXOSC4 RAB6A EXOSC5 TRAF7 DOCK1 CHRNA2 PURB PSMB6 SHB TP53 RTKN PDXK SLC46A1 BAK1 MASP2 KPNA1 BCL6 GTF2H4 CACNA1D DNAJB6 CSF2 SUV39H1 MLST8 SLC43A1 PGF HSP90AA1 CARD9 UGT2A3 MAPK8IP2 SLC11A1 MAPK14 CDKN1A PRKACB POLR2K CCL20 ME3 CXCL14 MAP3K1 CHST11 TNNI1 PBX4 PCBP4 PDC ELF4 NCOR2 SLC12A9 ARHGDIA AKAP12 CYP2A13 CHEK1 GNAZ PI4KA PSEN2 IL12A TSG101 NR6A1 RPS6KA6 NLGN1 TOP3A CHRNE ITGA1 GNG12 CHST2 HLA-A CHRM2 GOT2 SQSTM1 PRMT5 DAZAP1 MAPK10 GLMN ANXA2 SERPINH1 TNFAIP6 TREX1 YTHDF2 MGST2 PSMC4 ATP6V1B1 KCNMB2 COL1A1 SCTR CCKBR ITGA2 CCL4 COL16A1 FGF20 INSR ZMPSTE24 CBS HCCS MAOA DGKH C5 PABPC4 ING5 CXCR4 CAMK2B ATF7IP TRAF6 RHEB KIR3DL2 SMAD3 PIK3CB ATF6 DCTN3 AIPL1 IFNB1 PTGIS ICAM2 UBB STX4 SEH1L HVCN1 CCR5 NTRK1 BCAR1 PLA2G4C CSF1 MAPK8 NXF1 SMPD4 LTBR TBCA ZNF148 CARM1 CCKAR ITK ARAP3 LAX1 CDH13 ANG ARAF MAP3K14 ECHS1 RTP3 CPT1A GSK3B MDGA1 TBP MAPK3 TRAPPC10 CYP46A1 GFRA4 GNB3 SART1 COIL TRPC3 EPAS1 YES1 MC1R HDAC4 CLIC3 PSMA8 ABCC9 PML CST6 STAR CDC26 PLOD2 NMUR1 APOA2 OR10P1 CCL15 CMKLR1 PTPN9 KIFAP3 LIFR G6PC2 TRPV5 DCTN2 EDEM3 CACNG5 CALCA H2BC14 SH2B1 ATG4A GEMIN4 POLR2H FAM107A AREG NT5C1A B4GALT1 H4C11 DEFB123 SLC5A8 GRB2 HNRNPL NELFA SPRED2 INS INO80 UGT1A4 KCNJ16 NUP205 GPC6 RAD23B DAAM2 SRSF11 HOXB13 SIGLEC7 NCBP1 CCL23 PROS1 CCL27 KAT7 RPL21 YIPF2 DSPP HNRNPR ERBB3 TMPRSS6 SYCP3 PEX2 KDELR1 ARL8B RPL34 H2BC11 GNG10 ZW10 GNG2 SHC1 PLCD1 CACNG1 G3BP1 PREX2 TINAG KCNK17 SUCLG1 DUSP11 ATP6V0E1 CDC42BPA CDC25B BCL2 IFNG BNIP3 DGKE POP1 CTCF PYCARD KAT2B KHDRBS1 HSPA1L RPA2 MDFI SNRNP40 TUBGCP2 ARHGEF11 CARD14 B4GALT7 PSMD10 ANOS1 STX6 ARHGEF5 ACVR1B NDC1 NAGPA PIK3R3 DVL3 ETNK1 NRG1 CD207 DUOX2 MID1IP1 TMPO CEP43 RPA1 PRKCZ CLDN4 CDC37 ITPR1 SURF1 EGFR GNAI3 ABCG8 PDHA1 PGD PCSK2 PPP1R12B MIA3 SORBS1 DDB2 CORO1A MALT1 CD74 VCX TNFRSF13B NUP153 PSMB4 BACE2 GMPS H4C6 CPT2 BMP2 ALDH3B1 GUSB BRSK1 CAPN1 COG2 H2BC9 PPME1 NDUFA11 ITPK1 PPY CLIP1 VWF KIFC3 AVEN SRGN ST8SIA3 HAUS2 ERCC6 ATP1B1 CXCR1 HTT CUL2 NR5A2 METTL6 ATP1A4 SET SYT1 CBLC ELP2 IL20 CASP8 PFKFB2 TGFBR1 IRF3 HDAC9 IFNAR2 ARPP19 MTX2 SUCLG2 EIF2B1 PSMC3 PIK3R2 CTSK EPHA8 ATP5IF1 CCR3 EEF1D SIGIRR PRKAR2B FGF23 PRKX CHST8 RNF14 RBL2 ITGB2 PDK2 F2R SMPD2 NPM1 MERTK PRKAG3 ETFA VCAN OR10AG1 ENPP3 KCNE2 HSD17B10 GABRG2 IL15RA CLDN9 AMOT E2F6 CDK2 FARP2 SLC6A3 KCNC3 ANKRD1 ATP5F1A COMT PRDX2 HMGCS1 TIPIN SUV39H2 ID2 NCOA6 IFNL1 MMRN1 RFC2 SUPT5H FDXR PRC1 CORT VIPR1 NEK6 CDC14B NOVA1 PPP2R1A SLC5A3 KCNQ1 INCENP MCM5 BCAT2 ITGB1BP1 CTNNB1 CASP9 SCIN LPCAT1 YWHAH CCNB1 PSMB3 CX3CR1 IL27 NFS1 ARHGEF2 RACGAP1 CALML3 DLX6 SETD2 FOXF1 BIN3 CARTPT RAD17 MCM4 CCR7 HDAC8 GNA14 ELL3 HIF1A GLI2 ERO1A COPB1 LSM1 FANCG KATNB1 INHA NT5C CLDN16 IRF1 KRAS MAML3 MAP3K7 QSOX1 IFNA16 ADAM23 BNIP3L NR0B2 CNOT7 ANP32A AHSG DAPK3 BFSP2 SLC25A6 SCNN1D EIF3J CFTR PKN1 CCL19 SLC25A15 NNT SLC3A1 FBXO2 SRPRA SRM CALR IP6K1 IMPA2 APTX HSD17B2 KCNJ15 COL5A1 TAX1BP3 NCOR1 MTTP GALR1 AKT1 CUL5 ERCC3 CDC7 SLC25A13 MYO9B NANS CHRFAM7A H2BC15 EDNRA HSPBP1 DIO2 UST MCM6 ADORA3 PCSK9 COPA NDUFA2 MMP17 GALR2 CBX1 CIRSR DGAT2 MT-CO2 PLEKHG2 GLIS3 TAB1 CDC42 RILP CCN2 APAF1 EID1 CCNT1 NOD2 CYP4F11 ANAPC4 SLC2A1 PIK3R1 RP2 GLRX BRSK2 CDKN2D PLEKHA2 SMAD1 PRKAA2 PSMB7 PSMC5 PSMB2 TUBG1 HGF VCL IL1B RHOD BACE1 CACNB4 AKR1C4 IL18 GNG11 NDUFS1 CALB1 MAPK13 AMIGO1 FEN1 GCNT3 H3-3A RB1 UBE2I NOP58 FURIN BAX ATP6V0C GBA3 PSMD1 COX15 SLA2 DR1 CLDN3 KRT15 ASB13 NTNG1 GADD45A CHRNB3 FUT1 ARHGAP27 TRA2A BCL3 GOSR2 LIMD1 ARL8A SNTB2 FGF19 LASP1 SUFU HLA-G BUD31 APCS CNN1 CACNA1S CSNK1D SUMO1 CLDN14 PPM1G ZNF638 CENPQ MAP2K2 IL3 BGN TSC1 BDH1 CDC42EP3 PRKCG BCLAF1 SLIT2 DMBX1 CERS3 PIGT KIF18A CPNE6 ATP5PF GNGT1 ARAP1 CFP CDKN2B PTGS1 PPP1R1B CCDC88A EI24 GPHRA KRT1 FGF1 H3C7 CR1 CLDN6 HTR5A KCNH1 DUSP4 CACNG6 TPM4 ATF5 MAPKAPK3 NDE1 PBRM1 IKBKE SRC SORBS3 KNG1 CHAF1A NF1 BBOX1 KPNA5 HTR2A EIF2B2 CCNK ACSL5 ACO1 PRKAR2A STAT6 LST1 CDK5 GNAS AQP4 NAP1L1 PLCE1 RPS12 SLC25A4 PIK3CA GTF2F2 CCL3 CYP3A4 GDI2 ETFB GH2 EPHX1 SAA1 RER1 CDK9 CS IL12B BDKRB2 RRM2 DRD1 COPG2 THRAP3 POLR3G PIK3CG RAB23 FGFR1 VAMP4 EXOSC8 RPS16 PIGG RHOB MGAT4A FMO5 STUB1 APOA5 SH3BGR ROBO1 EXOG CFL1 ATRN PIK3C2G PEX16 RASGRF2 RTN4RL2 HES1 H4C1 C1GALT1 MRPL19 HACD1 CCNB2 KCNAB3 RPS6KA5 FOXE1 BCL2L1 KIR2DL1 POLR2E GYS2 IKBKB BCL10 SMARCA4 DLGAP5 B3GNT4 COL9A3 TOLLIP EIF4A2 PDIA3 ALDH5A1 BMI1 XPO6 DEFB103A SORD RPL30 PTEN KLF11 CETP ZWINT PLPP3 ATP1A3 POMGNT1 TGIF2 EIF5A CD3E DLG1 MLYCD TAF9 FPR1 SEPSECS G6PC1 NUP214 PPARGC1A GTF2H2 TUBGCP6 KCNB2 LDLRAP1 COL4A3 CCNE2 POLD1 SERPINE1 SPTAN1 EIF4E2 CDCA5 TRAT1 GNPAT LYST BAD CACNG3 TTF2 EGF EXOSC2 ATP2A3 PEX3 ALYREF CDKL1 ATP9B SLC25A22 RCC1 NLRP12 FCGR3A TGFB1 ITGB3BP PARD3 GCGR AVPR2 ARL3 ATP6V0B MLH1 GLYCTK PYDC1 MC5R FRS2 TLR3 GGT1 MED17 WWP2 IRAK2 HMGA1 NOTCH4 L3MBTL4 IFNAR1 NUP98 ICOS CYTH2 CEBPG ITGA5 ITGAM IFNW1 COL4A6 GUCY2D HS3ST5 ADRA1D OGA BST2 PSMC6 DCN COL3A1 PLCG1 CCL24 FOXO3 GPX7 CHRNA1 EXT2 FYN HLA-DPA1 MED20 ANGPTL4 HDGF SLC8B1 PAM16 GSN KCNH7 PTK2 REC8 EREG MAPK11 CLCF1 NOTCH1 H4C5 MT-CO1 CXCL11 SMUG1 GSK3A RARS2 SEMA4D COX7A1 TARBP2 PSMD11 APP CDK1 CNTRL CASP3 TAF10 ACP5 CHST12 CDKN2C HSD3B1 PAK1 PTH PODXL2 RHOA CCND2 IL4R POLR2F AKT2 AGFG1 CLEC7A HDAC2 SHC2 FBN1 EIF3I AIFM3 USP15 MRPS21 MGAT1 UGDH EIF4E APOE ERN2 BDKRB1 FABP2 NUP58 PSMA7 ATG4C IFNGR2 CYP2C9 SLC6A6 G0S2 NFKBIA IL2RG CLN3 ARSB APH1B FIBP YBX3 NAA16 TLR4 CRYAA ATP9A BRCA1 BCKDHA CXCL13 ATP6V1B2 PSG6 CHST13 CALM2 BMP4 DEFB131A BATF STEAP2 CD27 PRIM2 UHMK1 PPP5C PPAT CD24 PSMD13 GLIS1 MAP2K3 RPL7A ATP4B CHAF1B HRAS TOP2A PICALM HSPG2 KAT6A KCNMB4 GAL3ST1 PRKAR1B C5AR1 ADORA1 MYL6 CENPF HTR7 PSMA1 GSTP1 CLDN2 IL17F CDK5RAP2 GLP1R DPM3 KCNQ2 TAF2 BCKDHB E2F1 ADAM2 ATP7B PIGY PSMB10 CCL28 TAS2R16 EP300 ACOT2 EIF1B BNIP2 DAZ2 RAP1B LITAF KLHL27 CLEC11A IFNA10 RPL12 UBE2D1 TGFB2 SRD5A1 PLCB3 TJP1 CDK13 MCF2 TLR7 ALKBH1 ORC4 GPD1L ITGA9 RAC1

Column: 41598_2018_25357_MOESM4_ESM.xlsx-Pathway_database-Unnamed_34
Caption: we queried the induced DE genes in the MSigDB database32. Nine of the top 1**5**  Supplementary table 5
Genes (921): ATP1B2 EEF1E1 ADAM23 POFUT3 CYP4A11 SORBS3 BCAT1 HMOX1 SPN TAF9B AZU1 CCDC88C HSF2 PRKACA SCARF1 STS PRDX6 U2AF1 RPS17 MMP2 CR2 PF4 TARBP2 GSS CRH KLF12 PRKAR1A KLK5 JUNB IFNG CCR8 PFKFB3 RBX1 LPCAT4 MIF H2BC15 RALBP1 BCOR OSMR GNB1 HDAC3 PTPA ATP9B IRAK3 GALM CLDN15 PML CALCA KIR2DL2 SAC3D1 NUP42 ARL8A PSMD1 SETD7 CDK2 KPNB1 PDE6B ARPC1A SCNN1G NRDC KAT8 MEF2A KCNH8 SMARCB1 CDC42BPB UBE2N ELMO1 MAPK11 BCKDHA PIGZ TUBG1 GAR1 BAG1 MADD PRKCA NTNG2 CCKBR CCNT2 DCTN3 KLC1 ALK DBNL ZNF143 SMARCAD1 STARD4 CDC6 GPAM KPNA6 MAP1S RTP4 RASSF9 NUTF2 GHRH RPS6KA1 CLDN7 TBX1 COPA BDNF GNGT2 PLCB4 MAOB CYP2D6 AGXT VEGFA NCSTN GNL3 AKR1C1 RPA1 RFC3 ANP32A CDT1 PSMC5 HLA-B IL1RN HNRNPM OR10Q1 GNG10 CBY1 CHST13 MAP3K14 HSPE1 AQP5 CLDN5 LAT2 MSH3 PCDH18 ERBB2 IMPG2 PABPC4 CTNNA1 PLCG1 C5AR1 EPGN ATP5PO SGSM3 HSPA2 H2BC17 RAF1 RPA2 NMUR2 RBPJ PSMA2 PIK3R3 PTK2B SLC6A9 GLA PRKAR2B RPA3 DEFB118 MOCOS PSMD12 SOS1 ART1 ASB15 HTR2B MAP2K4 CSF2RA NF1 COX18 BUD31 NSF AKAP9 GNG12 MAL PIGK GALR3 TOP1 SPEN SMARCC1 CASP4 MTOR DBF4 CCL2 CCDC6 STAB2 EIF4A2 PPP3CA ARL3 SLC6A14 GPAA1 SRSF2 EPC1 SERPINI1 NONO SNRNP48 ZNF202 CACNG7 LAMA2 PREX1 CDK10 CLN6 MYO6 MT-CO2 CHIA CHEK1 PSMD14 ARL8B BOK CD9 ATP6V0E1 HAUS2 PIGU AKT3 PCSK6 PYDC1 SLC13A2 CALM3 CHAF1B TRAF7 CLDN4 MAPK8IP1 KAT6B WBP11 MBIP ADCY1 ALDH3B2 ARHGDIA ORC5 COL5A2 CHRNA3 HDAC1 NRAS H4C12 SLC43A1 BCKDK CFL2 NDUFA6 DUSP5 EIF2B3 GPS1 ALDH6A1 KCNG2 ATG4A SH3BGRL SHC1 CENPF RHEB PIK3CD CCNT1 KCNJ2 RPL35 NRG2 EDN1 CAPNS1 STUB1 CHRM3 FGF22 MCM7 TNXB H2BC12 RHOA CSF2 RRAS MAP2K1 RAPGEF1 KRT17 EDNRB GSK3B API5 HPGDS INHA KCNMB3 NOX4 CDH13 BATF3 INSL3 BNIP1 GNA15 GAB1 PTPRA MAP3K8 USP16 SCAMP1 TCIRG1 HRAS RAE1 PRKCB ADAM29 ADRA1A CACNA1E APOL3 PEX19 ETNK1 MAP2K6 SYK CYP3A43 DCT HSD3B1 ARHGEF12 CCL25 EPAS1 UPF1 TRPV6 CDK3 PC CDC42EP3 AMTN KDELR1 PMPCA FAS CRYBA1 ARAP3 SKP1 NRBF2 CCR2 RELA PDK3 GTF2H3 EIF3J CPED1 SOCS5 PSMC4 SLC25A22 ERCC8 TAB2 CD24 AMOT KCNA1 NDUFA13 BRSK1 HES5 CBLN1 VAPA E2F2 CCL19 COL5A1 ELK1 PSMD11 PHF5A C1QA UBB NUP155 MET LPCAT2 SRD5A2 KCNC1 FGF3 NCK1 CERS4 IQGAP2 MAPK8IP3 HK1 FBXO22 ADRA2A KCNB1 KCNH2 COG2 PLG GNG13 MDFIC DAZAP1 UXT PEX3 UGT1A5 SLC2A1 ALX1 VAMP5 HLA-DPB1 ACSL6 TRPC4 ARF1 GBF1 ARF6 PIK3R2 YIPF3 MGAT2 ATP5F1B ST8SIA6 ABCD1 ARSL CACNB1 P4HB ASIP SVOP CDKN1A FOXF2 BCL6 AKT2 MAD2L1 CACNG4 PDIA3 SLIT2 CTSL COPZ1 CNKSR1 HMGCS2 M6PR ESPL1 DAG1 CHST12 IL2 SOCS1 PI4KB COL4A1 RHOH NCAM1 RDH16 CPNE3 RHOG EDNRA ITGA10 ACVR1C LCK SNRPB EIF2B2 APOA1 PAG1 NPPB NCOR1 BNIP3 PSMB5 NAP1L2 CHST9 SRPRB CAMK4 SNTG1 ETFDH ATP1B1 IFNAR2 ACOT4 B3GNT5 CCNB2 CACNG6 IKBKG RAPSN ITGA8 BIN3 THY1 MED1 TBCB HNRNPU ATP1A4 CALM1 ELP3 TAT PSMA1 CD36 NDC1 PTPN12 LTBR CLCN3 DDO CHRNA2 KIF2A CDK5R1 SMS HAS1 TARS1 XPO7 MGAT4B CCNO COLQ PTGS1 CTCF PIGH PLPP2 BEST1 NCOR2 CRYM BCL3 PTHLH PAIP2 DHRS3 PLOD3 RPL11 GPD2 ID3 AP3D1 NT5C1B ITGB3 EXOSC5 ICAM3 BRSK2 AKT1 S100B CDKN2D PPM1M EIF4EBP1 CARTPT H3C8 CHST2 BACE2 CHMP1B TLR8 MAP3K7 CXCL12 POP4 PLCB1 HSD17B14 PROK2 CDCA5 APEX1 INSR GNG11 NR6A1 CD40LG APOBEC3F PSMB4 IBSP CLN3 CSNK1E CPT1B RPS27A GALNT1 IRF2 NUP35 GRB7 NDUFA12 CXCL14 PAK2 ERBB4 MCM5 CROCC POM121 CSNK1D FGF2 ZBTB16 ROBO2 ITPR1 EGF FABP4 GHR FGF10 HBEGF FAF1 UNC13B TNP1 MALT1 KPNA1 TAF11 BARD1 PSG7 CCND1 EXOC1 IFNA13 FGF13 MT-ND1 GGT5 PIK3R5 TAOK2 POLR2L GXYLT1 ELF3 ACO2 MYO18A H2BC11 POLR2G FGFR2 RPL31 CACNA1F TTN GMEB2 EIF4E3 SKAP1 FADS1 RCC1 DGKI PPP6C NT5M ACTL6A CDKN2C TP73 REPIN1 IL12B KIF13B AKR1D1 KDELR2 UBE2I ANAPC5 MED18 PNPO C3AR1 PTCH1 DNMT1 STOM NHEJ1 RHOB NUP205 GHSR CASP9 GALR1 MAPK9 CDC25B CXCL16 ATP2B2 HDAC5 NDUFS2 GSTA1 NEFH H4C2 TLR4 STEAP3 BTG3 ECI2 GDNF GTF2H1 TGFB3 TSC1 HRG CUL3 GCNT4 LAP3 LAYN ENTPD1 UCHL1 HCLS1 ARHGAP29 CCL1 HELLS ATP6V0C UGT2B10 GRM4 COX7A2 BDKRB2 PEX14 SMPD3 PLA2G5 PCSK2 MDGA2 FOXO4 CYC1 TUBGCP5 CLASP1 EIF2AK3 H2BC5 PIK3C2A COMMD7 FOXF1 CACNG2 IFNK INS NPL FGR B4GALNT1 NELFCD DRD2 MAPK3 TPI1 LYN MT-CO3 PTEN NIM1K XIAP IL20 PHB1 CXCR2 TJP1 RAB14 TGFBR2 KCNC4 PPIH KLRC2 FUT8 RPL21 TRA2B NEU1 COL4A4 IL4 RPS6KA6 GUCY2F CD4 KCNQ3 CDC25C FADD GALR2 INHBA RICTOR TCF7 IL31RA SNRK DRAP1 IFNA17 MAPK12 KDR MAMLD1 HSP90AB1 CST7 TGFBR1 TAF5 HS3ST6 OR10C1 ITPKA EXOSC3 SIRPG SMAD2 TAS2R19 FOXL2 BIRC5 POLD2 FGF20 FLT3 TRIM23 MLH1 GBA2 OPA1 ATG4B IFNB1 HCK POLR2F LAMP3 GNRH1 KPNA2 COPB1 PSMA8 SPTB CCNC ATG4D LMAN1 CLDN20 NME2 ATP6V1C1 ADORA2A CYP2A6 FXYD2 TNFRSF13C RNF144B BMP10 PSMB7 DGKG CDKL1 ERCC4 PDHA2 IL12A RBL1 FABP3 IKBKB DET1 BAX CCL28 CCL3L1 IL18 TRIM33 SUZ12 PGLS HSD3B2 ATOH1 FCGR3B DAZL CCNH COX15 EXT1 MCHR1 MAP3K13 NFKBIE INPP1 ARID1A BAD APAF1 POLR3H ECPAS BTK RUVBL2 RERG TRAF6 DOCK2 MGST3 EPHB1 PSMB3 BNIP3L CXCL1 LSM3 DCTN4 SMARCD3 ATP6V1B2 EID2 KCNK3 AP4B1 CANX GLIS3 PSMC6 GMPR ATF7 KCNIP2 POLA1 SHC3 MPO CPLX1 TULP4 DGCR2 HSP90AA1 DKK1 POLB LAT IL3RA RAPGEF2 PSMD10 XDH CHST3 CLDN17 ROCK1 CNR1 NAT1 CCL24 POLR2I TPR DEFB124 EID1 CLCN1 PSMB1 SUV39H2 COL1A2 EFTUD2 DUOX2 MRPS22 ITGAV CCND3 LNPEP GTPBP4 IFRD1 CD40 ERP29 COPB2 PARD6B RTKN ATF6 IP6K2 CYTH3 PLEKHA3 CALML5 POSTN MED21 IFT57 CLDN14 CSF1 CLIC5 SLC2A10 MAPK1 PRDX5 H4C8 TDG DEFB132 PTPN6 SUCLG2 RPL9 BCKDHB L3MBTL4 ZFYVE9 SLC67A1 BCL10 IRAK1 HSPB1 NR1H3 BCL2 PIKFYVE GSTK1 B4GALT2 SLC6A12 PLCE1 GSTT1 CHRNA1 COG7 SHH APOA2 SLC25A10 MAPK14 SLC6A4 CHEK2 CENPT P2RX7 CASP1 G6PC2 PIK3R1 GLIPR1 AVPR1A SLC5A6 BET1 PRKAR2A RAD23A FOXJ1 CDKN1B STARD3 CREB1 CCL3 GLP2R TCAP ETFB ITPR2 MSH2 DHCR24 CPSF1 CCL4 SIGLEC8 PIK3CB ULK1 SLC38A3 IRF7 HTR6 ITGA2B AIP PRNP CHRNB4 PSMB2 PIF1 EXOSC6 TFDP1 KCNN1 BMP6 TREH PSMB8 NF2 UBP1 CCL5 EXOSC9 CDH1 UGP2 VIPR2 PLCH1 GAS1 GNG3 CCL22 GADD45B TGFB1 TLR6 H4C6 PDGFRA ARHGDIB EIF4B FEN1 PPP1R9B UQCRC1 DMP1
